Paper: PMC10308644
Gene lists read by software from the paper's tables and supplementary files (Rummagene). Names were converted to human gene symbols, whatever the organism studied; row order is not kept.

Column: 13048_2023_1218_MOESM1_ESM.xls-Additional_file_2-Unnamed_1
Caption: single-sample Gene Set Enrichment Analysis (ssGSEA) via “Gene set variation analysis (GSVA)” package. Table **S1**  Supplementary Material 1: Table S1 The marker genes of different immune cells and functions
Genes (28): B2M, BACH2, BTLA, CCL16, CCL17, CCL5, CD1A, CD2, CD4, CD40, CD83, CD8A, CLEC4C, CMA1, CXCL10, DDX4, EVI2B, GPR146, HLA-E, IDO1, IFNG, IL12RB2, ITM2C, KLRC1, PDCD1, PMCH, PRF1, VSIR

Column: 13048_2023_1218_MOESM1_ESM.xls-Additional_file_2-Unnamed_2
Genes (26): BANK1, CCL22, CD19, CD1E, CD226, CD274, CD38, CD58, CD68, CXCL13, CXCR3, GZMA, HLA-A, HSD17B11, IFIT1, KLRF1, LAG3, LAIR2, LAMP3, MS4A2, PLAT, SELP, TBX21, TMPRSS6, TPO, VSIR

Column: 13048_2023_1218_MOESM1_ESM.xls-Additional_file_2-Unnamed_3
Genes (23): AHR, BLK, CCL1, CCND1, CD160, CD209, CD27, CD70, CD8B, CLEC5A, CTLA4, CTSC, CXCR5, GZMB, HLA-C, IFIT2, KDM6B, LGALS9, SMAD2, TAP1, TGFBR2, THEMIS2, TPSAB1

Column: 13048_2023_1218_MOESM1_ESM.xls-Additional_file_2-Unnamed_4
Genes (18): BTLA, CCL13, CD244, CD28, CXCL10, CXCL2, CXCR6, CYBB, GLYR1, ICOSLG, IFIT3, IL3RA, LAPTM4B, LGMN, MEGF9, PDCD1LG2, STAT4, TNFRSF9

Column: 13048_2023_1218_MOESM1_ESM.xls-Additional_file_2-Unnamed_5
Genes (16): CCL14, CD274, CD38, CD40LG, CD79A, CXCL13, FUCA1, GATA3, HLA-DQB1, ICOS, IRF7, MNDA, NECTIN3, PLAUR, SLAMF1, TFRC

Column: 13048_2023_1218_MOESM1_ESM.xls-Additional_file_2-Unnamed_6
Genes (17): AIM2, CD79B, CD80, CTLA4, CXCL9, F5, GPNMB, HLA-DQB2, ICOS, IL12RB2, IL26, IRF8, ISG20, NLRP12, RNF145, TGFBR3, TNFSF14

Column: 13048_2023_1218_MOESM1_ESM.xls-Additional_file_2-Unnamed_7
Genes (16): FCRL1, GNLY, HAVCR2, HLA-DQA2, HS3ST2, IL11RA, LILRA4, LTA, MMP7, MX1, NETO2, PADI4, PDCD1LG2, SLAMF1, TIGIT, TNFSF15

Column: 13048_2023_1218_MOESM1_ESM.xls-Additional_file_2-Unnamed_8
Genes (16): ADAT2, CCL11, CSF2, FCRL3, GZMB, HLA-DQA1, ICAM1, KLRD1, LAG3, LGMN, MX2, PHEX, SELL, TIGIT, TNFRSF18, TNFSF18

Column: 13048_2023_1218_MOESM1_ESM.xls-Additional_file_2-Unnamed_9
Genes (15): CD70, CHST2, HLA-A, HVCN1, IFNG, IL4I1, IRF4, LAIR1, MMP9, MX2, PLD4, RSAD2, TNFRSF25, TNFSF4, TRANK1

Column: 13048_2023_1218_MOESM1_ESM.xls-Additional_file_2-Unnamed_10
Genes (14): CTLA4, CXCL9, HLA-DMA, IL12A, IL33, PRKCQ, PTCRA, RALGPS2, TIGIT, TM4SF19, TNFRSF4, TNFSF10, TNFSF8, TNFSF9

Column: 13048_2023_1218_MOESM1_ESM.xls-Additional_file_2-Unnamed_11
Genes (9): ANXA1, CXCL12, FCRL5, HLA-DOB, ICOSLG, IL12B, NFE2L3, TNFRSF8, TNFSF9

Column: 13048_2023_1218_MOESM1_ESM.xls-Additional_file_2-Unnamed_12
Genes (8): CXCL10, HLA-DRB1, IRF1, KIR3DL1, LIMA1, SIRPG, TLR2, TNFRSF9

Column: 13048_2023_1218_MOESM1_ESM.xls-Additional_file_2-Unnamed_13
Genes (8): BMPER, CD86, HFE, IL1R2, LPXN, PLA2G2D, PRF1, TNFSF14

Column: 13048_2023_1218_MOESM1_ESM.xls-Additional_file_2-Unnamed_14
Genes (7): BMP8A, HLA-B, ICOS, IL2RG, ITGA2, PDCD1, STAT1

Column: 13048_2023_1218_MOESM1_ESM.xls-Additional_file_2-Unnamed_15
Genes (7): CCL5, CXCL11, HLA-DRB5, HSDL2, LAIR1, MX1, TBX21

Column: 13048_2023_1218_MOESM1_ESM.xls-Additional_file_2-Unnamed_16
Genes (6): HLA-DOA, HMOX1, HTATIP2, IL21R, LCK, TNFRSF8

Column: 13048_2023_1218_MOESM1_ESM.xls-Additional_file_2-Unnamed_17
Genes (6): CD276, FKBP1A, HLA-DPB1, IL17B, TNFSF15, TRAF3IP3

Column: 13048_2023_1218_MOESM1_ESM.xls-Additional_file_2-Unnamed_18
Genes (6): CD86, HLA-DRA, TIGIT, TIRAP, TNFRSF14, TNFRSF9

Column: 13048_2023_1218_MOESM1_ESM.xls-Additional_file_2-Unnamed_19
Genes (5): CCR8, IDO2, IL33, ILF2, MAL

Column: 13048_2023_1218_MOESM1_ESM.xls-Additional_file_2-Unnamed_20
Genes (5): CD276, CX3CR1, LILRB1, LTA, PTGES

Column: 13048_2023_1218_MOESM1_ESM.xls-Additional_file_2-Unnamed_21
Genes (6): CCR8, CD40, DOK2, HLA-F, SLC35F2, TNFRSF12A

Column: 13048_2023_1218_MOESM1_ESM.xls-Additional_file_2-Unnamed_22
Genes (6): CD6, HLA-G, IL21R, SCARB1, TNFRSF4, TNFSF12

Column: 13048_2023_1218_MOESM1_ESM.xls-Additional_file_2-Unnamed_23
Genes (6): AHCYL1, CD14, CSF3, HLA-DMB, PAG1, TNFSF14

Column: 13048_2023_1218_MOESM1_ESM.xls-Additional_file_2-Unnamed_24
Genes (6): BLNK, HHLA2, HLA-DPA1, LAX1, SOCS2, TNFSF4

Column: 13048_2023_1218_MOESM1_ESM.xls-Additional_file_2-Unnamed_25
Genes (5): BMP3, CD244, ETV7, IFIT3, PLEK

Column: 13048_2023_1218_MOESM1_ESM.xls-Additional_file_2-Unnamed_26
Genes (5): BCL2L1, CD274, CX3CL1, PIK3CD, RETNLB

Column: 13048_2023_1218_MOESM1_ESM.xls-Additional_file_2-Unnamed_27
Genes (5): BMP5, HAVCR2, IFIT2, RRAGB, SLAMF1

Column: 13048_2023_1218_MOESM1_ESM.xls-Additional_file_2-Unnamed_28
Genes (5): ACSL4, CD27, CXCR2, ISG15, XCL1

Column: 13048_2023_1218_MOESM1_ESM.xls-Additional_file_2-Unnamed_29
Genes (5): BTLA, CHRNA6, GPR171, OAS2, TNFRSF10D

Column: 13048_2023_1218_MOESM1_ESM.xls-Additional_file_2-Unnamed_30
Genes (5): BATF, BMP2, LGALS9, REL, XCL2

Column: 13048_2023_1218_MOESM1_ESM.xls-Additional_file_2-Unnamed_31
Genes (5): CXCL14, LAX1, OAS3, TBX21, TMIGD2

Column: 13048_2023_1218_MOESM1_ESM.xls-Additional_file_2-Unnamed_32
Genes (5): ADPRH, CCL28, CD2, CD28, CD44

Column: 13048_2023_1218_MOESM1_ESM.xls-Additional_file_2-Unnamed_33
Genes (5): CD48, CD53, CXCL3, PPARG, TNFRSF4

Column: 13048_2023_1218_MOESM1_ESM.xls-Additional_file_2-Unnamed_34
Genes (5): ANKRD10, BMP6, BST2, KLHL6, TNFRSF25

Column: 13048_2023_1218_MOESM1_ESM.xls-Additional_file_2-Unnamed_35
Genes (5): CCL21, CD274, CD40LG, OAS1, SLAMF6

Column: 13048_2023_1218_MOESM1_ESM.xls-Additional_file_2-Unnamed_36
Genes (5): ADORA2A, CASP1, CD40, CXCL9, NOX1

Column: 13048_2023_1218_MOESM1_ESM.xls-Additional_file_2-Unnamed_37
Genes (5): CCL23, LY75, PLA2G2A, SIT1, VTCN1

Column: 13048_2023_1218_MOESM1_ESM.xls-Additional_file_2-Unnamed_38
Genes (5): CD160, IFIT1, IL6, NPTN, TNFRSF4

Column: 13048_2023_1218_MOESM1_ESM.xls-Additional_file_2-Unnamed_39
Genes (5): CD44, CD79A, IFITM3, SSTR3, TNFRSF18

Column: 13048_2023_1218_MOESM1_ESM.xls-Additional_file_2-Unnamed_40
Genes (5): CD247, GRSF1, IL17RD, IL1RN, TNFSF18

Column: 13048_2023_1218_MOESM2_ESM.xls-Additional_file_3-Table_S2_Identification_of_SRGs
Caption: We identified 1327 SRGs between the different STEAP3 expression groups (Table **S2**)  Supplementary Material 2: Table S2 Identification of SRGs
Genes (1326): A2M, A4GALT, AAAS, ABCC4, ABHD2, ABI1, ACAA2, ACBD3, ACSL5, ACSS1, ACTG1, ACTR1A, ADA2, ADAM15, ADAM8, ADAR, ADCY3, ADGRG1, ADH5, ADI1, ADRM1, AFDN, AGFG2, AGPAT3, AGRN, AHCYL1, AHNAK, AHNAK2, AIF1L, AIP, AKAP1, AKAP19, AKR1B1, AKT1, ALDH2, ALDH3B1, ALOX5, ALOX5AP, ALPP, ALS2CL, ALYREF, ANAPC11, ANAPC13, ANKRD65, ANO1, ANO9, ANP32E, ANPEP, ANXA3, ANXA5, ANXA9, AP1B1, AP2B1, AP2S1, AP3D1, APEX1, APLP1, APOA1, APOL6, ARAF, ARAP1, ARHGAP1, ARHGAP4, ARHGDIB, ARL2, ARL3, ARL4D, ARL5B, ARL6IP1, ARPC4, ARRDC2, ASAP3, ASF1B, ASRGL1, ATOX1, ATP1A1, ATP1B2, ATP5F1E, ATP5IF1, ATP5MC2, ATP5ME, ATP5MJ, ATP5MK, ATP5PD, ATP5PF, ATP5PO, ATP6V1B1, ATP6V1F, ATP8B1, ATRAID, AURKA, AURKB, B3GNT2, B3GNT3, B4GALT1, B4GALT5, BABAM1, BACE2, BAIAP2L1, BANF1, BAZ2A, BCAS2, BCL3, BCL6, BCL7C, BCL9L, BEX1, BEX3, BEX4, BHLHE41, BIRC3, BIRC5, BLOC1S1, BLTP2, BMI1, BMP7, BROX, BRPF3, C19orf53, C1QL4, C1QTNF4, C1orf116, C20orf204, C2orf68, C3, C3AR1, C4A, C4B, CA12, CABIN1, CADM4, CALHM2, CALM2, CAPN1, CAPN2, CAPS, CARD11, CASP6, CAT, CBLC, CBX1, CBX3, CBX5, CBY1, CCDC124, CCDC167, CCNA2, CCNB1, CCNB1IP1, CCNB2, CCND1, CCT2, CD14, CD163, CD248, CD4, CD40, CD44, CD46, CD53, CD74, CD82, CDC20, CDC42BPB, CDCA3, CDCA5, CDCP1, CDH1, CDH2, CDK1, CDK18, CDK2, CDKN1C, CDKN3, CELSR2, CENPA, CENPF, CENPH, CENPM, CENPU, CENPW, CENPX, CEP170B, CEP55, CFB, CFL1, CFL2, CGN, CHCHD1, CHCHD2, CHCHD5, CHI3L1, CHPF2, CHST15, CIMAP1B, CIPC, CISH, CKAP2, CKS1B, CKS2, CLDN4, CLDN6, CLDND1, CLIP3, CLSTN1, CLU, CLUH, CMPK1, CNDP2, CNIH4, CNKSR1, CNN1, CNNM4, CNOT1, CNOT12, CNPPD1, CNTFR, COA3, COMMD1, COMMD6, COMMD7, COPE, COPRS, COPS9, COPZ1, CORO2A, COTL1, COX14, COX17, COX5B, COX6A1, COX6B1, COX7A2, COX7A2L, COX7B, COX7C, COX8A, COXFA4L2, CP, CPD, CPE, CPNE1, CPSF3, CPTP, CPXM1, CRABP2, CREB3L2, CRTC2, CSF1, CSF1R, CSNK1A1, CT45A1, CTDSP2, CTSD, CTSS, CTSZ, CTTN, CTXN1, CUEDC1, CUEDC2, CWC15, CX3CR1, CXCL1, CXCL16, CXCL17, CYB561, CYB5R1, CYBB, CYBRD1, CYFIP1, DAD1, DCTN3, DCTN6, DCXR, DDAH2, DDB1, DDIT4, DDX54, DEF6, DEPP1, DEPTOR, DGCR2, DGUOK, DHCR24, DIAPH1, DIPK1B, DLG5, DMAC1, DNAJC19, DNAJC8, DNM2, DPM3, DPY30, DRAP1, DSC2, DSN1, DTX3L, DTX4, DTYMK, DUT, DVL1, DYNLL1, DYNLRB1, DYNLT1, E2F1, E2F4, ECE1, ECPAS, ECT2, EDF1, EEF1E1, EEF2K, EEIG1, EFCAB14, EFHD2, EFNA3, EFNA4, EFNB2, EFNB3, EGFL7, EHBP1L1, EHF, EID2, EIF1, EIF1B, EIF2S2, EIF3B, EIF3M, EIF4E2, EIF4EBP1, EIF4H, EIF5A, EIF6, ELF1, ELF3, ELMO3, ELOB, ELOC, ELP5, EMC9, EML3, ENG, ENY2, EPB41L1, EPB41L2, EPS8L2, ERAL1, ERBB3, ERGIC1, ERGIC3, ERH, ERO1A, ESPN, ESR1, ESRRA, ESYT2, ETV6, EVA1C, EVI2B, EYA2, F2R, FABP5, FAM107A, FAM120A, FAM171A2, FAM20C, FAM32A, FAM89B, FAU, FBP1, FBXL14, FBXO32, FBXO6, FBXW5, FCGBP, FERMT3, FGF18, FHL2, FKBP5, FLII, FLNB, FLYWCH2, FOXQ1, FRG1, FRMD8, FRZB, FSCN1, FUCA1, FUNDC1, FUNDC2, FUT2, FXR1, FXYD7, FYN, FZD2, FZD3, GAA, GAL3ST2, GALNT2, GALNT3, GAR1, GAS1, GAS6, GBP3, GCN1, GDF11, GGT7, GIGYF1, GLB1L2, GLRX5, GLUL, GMIP, GMNC, GMNN, GNAS, GNG12, GNG5, GPBP1L1, GPC3, GPC4, GPD2, GPR153, GPS1, GPX7, GRAMD2A, GREB1, GRK2, GTF2A2, GTF2E2, GTF3C5, H1-10, H1-4, H2AC20, H2AC8, H2AX, H2AZ1, H2AZ2, H3-3B, H3C11, H3C2, H3C7, H4C3, H6PD, HACD2, HAUS1, HAX1, HBA1, HBA2, HCFC1R1, HCK, HDLBP, HERPUD1, HEXB, HIGD2A, HIKESHI, HINT1, HIPK1, HIPK3, HK1, HK2, HLA-DMA, HLA-DOA, HLA-DPA1, HLA-DQA2, HLA-DQB2, HLA-DRA, HLA-DRB1, HLA-DRB5, HLA-E, HMGA2, HMGB2, HMGB3, HMGN1, HMGN2, HMGN3, HNRNPC, HNRNPD, HNRNPH3, HP, HPF1, HPS1, HSBP1, HSD17B14, HSPE1, HTATIP2, HTR3A, HYAL2, HYOU1, IARS2, ICAM1, ICMT, ID1, IFI16, IFIH1, IFRD2, IGFBP2, IKBKE, IL18, IL1RN, IL4R, ILF2, IMPDH1, INAFM1, INAVA, INPPL1, INTS1, INTS5, IQGAP1, IRAK1, IRF6, IST1, ITGB2, ITGB4, ITGB6, ITGB8, ITM2C, ITPR3, IVD, JAK1, JPT1, KAZN, KCNN4, KCNQ1, KDM2A, KGD4, KHDRBS1, KIAA0040, KIAA1671, KIF11, KIF1C, KIF22, KIF2C, KIFC2, KLF13, KLHDC3, KLHL21, KPNA2, KRT10, KRT23, KRT4, KRT5, KRT7, LAD1, LAMB3, LAMC2, LAMTOR5, LAPTM5, LARP1, LCMT1, LCN2, LDAF1, LDHB, LENG8, LEPROT, LFNG, LGALS3, LGALS9, LGR6, LIPA, LITAF, LLGL2, LMAN2L, LMF2, LOXL4, LRATD1, LRFN4, LRG1, LRP10, LRP5, LRRC61, LSM1, LSM2, LSM3, LSM4, LSM5, LSM7, LSP1, LTBP3, LTC4S, LYN, LYRM4, LYSMD2, LZTS3, M6PR, MACROD1, MAD2L1, MAD2L2, MAGED2, MAGEF1, MAGEH1, MAGOH, MAGOHB, MAML1, MAN2B1, MANBAL, MAP1B, MAP3K6, MAP4, MAPK13, MAPKAPK2, MARCKSL1, MAT2A, MAVS, MCRIP1, MCRS1, MDK, MEA1, MED20, MED21, MEF2D, MEGF6, MEST, MET, METTL13, METTL26, MEX3A, MFAP2, MFSD12, MFSD6, MGAT3, MGAT4B, MGAT5, MGLL, MGST2, MICALL2, MINK1, MIS18A, MIX23, MKNK2, MLF1, MLF2, MLLT11, MLLT6, MLPH, MMP7, MORF4L1, MORF4L2, MORN2, MPEG1, MPZL2, MRFAP1, MRFAP1L1, MROH1, MRPL1, MRPL11, MRPL12, MRPL14, MRPL17, MRPL2, MRPL21, MRPL27, MRPL28, MRPL3, MRPL33, MRPL36, MRPL41, MRPL43, MRPL47, MRPL51, MRPL52, MRPL55, MRPL57, MRPS21, MRPS34, MRPS6, MSI1, MSRB2, MUC1, MUC16, MUC20, MUC5B, MVP, MYBL2, MYC, MYCN, MYD88, MYH14, MYL11, MYL6, MYL6B, MYOF, MZT1, NAA38, NADK, NAGA, NAMPT, NBDY, NBEAL2, NBR1, NCBP2AS2, NCOR2, NDRG1, NDUFA1, NDUFA12, NDUFA2, NDUFA3, NDUFA6, NDUFAB1, NDUFAF3, NDUFAF4, NDUFAF8, NDUFB1, NDUFB10, NDUFB11, NDUFB3, NDUFB4, NDUFB6, NDUFB8, NDUFC1, NDUFC2, NDUFS5, NDUFS6, NDUFS8, NECTIN3, NECTIN4, NEDD8, NEK2, NEK6, NELFE, NFE2L1, NFE2L2, NFIC, NFIX, NHSL3, NIBAN2, NICOL1, NIPAL2, NKIRAS2, NME1, NME4, NMU, NNMT, NOB1, NOL6, NOL7, NOP10, NOTCH2, NPR1, NPTXR, NR1D1, NRGN, NRM, NRP2, NTF3, NTN1, NTN4, NUBP2, NUF2, NUPR2, NUTF2, NXN, NXNL2, OCIAD1, OCIAD2, ODC1, OGDH, OGT, OPLAH, OS9, OSBP, OSMR, OST4, OSTC, P2RY6, P4HB, PA2G4, PABPC1, PACS1, PADI2, PAFAH1B3, PARD6B, PARP10, PARP12, PARP3, PARP4, PARP9, PAX2, PBK, PCBP2, PCDH1, PCGF2, PCP4, PCSK1N, PDE4A, PDLIM7, PDRG1, PDXK, PDZD11, PDZK1IP1, PEX19, PEX39, PFDN1, PFDN2, PFDN4, PFDN6, PFKFB3, PFKL, PFN1, PFN2, PGM1, PGP, PGRMC2, PHF23, PI4KB, PIAS3, PIEZO1, PIGR, PIGU, PIM3, PIMREG, PITPNM1, PITX1, PKIG, PKP3, PKP4, PLA2G12A, PLAAT4, PLBD2, PLCB3, PLCD3, PLD4, PLEC, PLEK, PLEKHA6, PLEKHB2, PLEKHF1, PLEKHF2, PLEKHO1, PLEKHO2, PLEKHS1, PLIN3, PLK1, PLOD3, PLPP2, PLSCR4, PLXNA1, PLXNB1, PLXNB2, PLXND1, PMF1, PML, PODXL, POLR2F, POLR2G, POLR2H, POLR2I, POLR2J, POLR2K, POLR2L, POLR3K, POMP, POP7, POR, PORCN, PPARD, PPDPF, PPL, PPP1R13L, PPP1R14A, PPP4C, PPP6R1, PPRC1, PRAME, PRCC, PRDX6, PRICKLE3, PRKCD, PRMT2IP, PRNP, PROM2, PRR12, PRR15, PRR15L, PRSS1, PRSS2, PRSS22, PRTFDC1, PRXL2B, PSAP, PSAT1, PSENEN, PSIP1, PSMB10, PSMB3, PSMB4, PSMB5, PSMB6, PSMB7, PSRC1, PTAFR, PTBP3, PTDSS1, PTGER2, PTMS, PTPN18, PTPN6, PTPRF, PTPRS, PTPRU, PTRHD1, PTTG1, PTTG1IP, PYGB, PYGL, PYM1, PYY, QSOX1, RAB14, RAB20, RAB25, RAB2B, RAB35, RAB3D, RAB4A, RABAC1, RAC2, RACGAP1, RAD51AP1, RAE1, RALB, RAMP2, RANBP1, RASAL1, RASSF5, RAVER1, RB1, RBIS, RBM8A, RBMX, RBP1, RBX1, RCN2, RELA, RFC4, RFX5, RGS1, RHBDF2, RHNO1, RHPN1, RIN2, RIPK4, RMI2, RNASEH2C, RNF122, RNF167, RNF181, RNF19B, RNF207, RNF213, RNF39, RNF5, RNF7, RNPEPL1, RNPS1, ROMO1, RORC, RPL22L1, RPL23, RPL26L1, RPL34, RPL35A, RPL36AL, RPL37, RPL38, RPL39L, RPL41, RPS20, RPS21, RPS26, RPS6KA1, RPS6KA4, RPS7, RRAD, RRBP1, RRM2, RRP36, RSPH1, RSPO1, RSPO3, RSRP1, RTL8A, RTL8C, RTRAF, RUNX1, RUNX3, RUSF1, S100A14, S100A9, SAA1, SACK1H, SALL2, SAMD11, SAT2, SBK2, SBNO2, SCAMP2, SCAND1, SCARA3, SCNM1, SCOC, SDC4, SEC11A, SEC16A, SEC24C, SEC61A1, SEC61B, SEC61G, SECTM1, SEL1L3, SELENOK, SELENON, SELPLG, SEMA6C, SEPTIN9, SERF2, SERINC2, SERINC3, SERPINA1, SETD1B, SF3B5, SF3B6, SFXN3, SGMS1, SH3KBP1, SHC1, SHMT2, SHROOM1, SIPA1L3, SIRPA, SIX3, SKA2, SKI, SKP1, SLBP, SLC11A2, SLC12A7, SLC12A9, SLC15A2, SLC16A3, SLC16A5, SLC18B1, SLC22A17, SLC25A11, SLC25A24, SLC27A1, SLC30A1, SLC34A2, SLC35F2, SLC38A2, SLC40A1, SLC43A3, SLC44A4, SLC4A11, SLC66A3, SLC7A1, SLC7A2, SLC7A5, SLC8B1, SLCO2B1, SLFN5, SLIRP, SMARCA5, SMARCD2, SMIM24, SMIM26, SMIM30, SND1, SNRNP25, SNRNP27, SNRPA, SNRPB, SNRPB2, SNRPC, SNRPD1, SNRPD2, SNRPE, SNRPF, SNRPG, SOD1, SOD2, SORL1, SOSTDC1, SOX11, SOX4, SP1, SPAG7, SPC24, SPC25, SPDEF, SPEN, SPI1, SPINDOC, SPP1, SPR, SPRYD3, SPTBN2, SQSTM1, SREBF1, SRP14, SRPX, SRSF2, SRSF3, SSBP1, SSH3, SSNA1, SSR2, ST14, ST6GALNAC4, STAB1, STAC2, STARD7, STAT3, STAT5A, STAT6, STEAP1, STEAP3, STIM1, STING1, STMN1, STMP1, SUB1, SUMF2, SUMO1, SUMO2, SUN1, SUSD2, SUSD3, SUSD4, SUSD6, SVBP, SYNGR2, SYNPO, SYVN1, TACC3, TACSTD2, TAF11, TAF13, TAGLN2, TAP1, TAPBP, TARBP2, TBC1D2, TBC1D9B, TBCA, TBCB, TBX2, TC2N, TCEA2, TCEA3, TCEAL8, TCEAL9, TCIRG1, TFAP2C, TFCP2L1, TGFB1, TGFBR2, TGIF2, TGOLN2, THEM6, THOC6, TICAM1, TIMELESS, TIMM10, TIMM13, TIMM22, TIMM23, TIMM8B, TIMM9, TIMMDC1, TJP3, TK1, TM7SF2, TMA7, TMBIM1, TMC4, TMCO4, TMEM106C, TMEM109, TMEM120A, TMEM123, TMEM125, TMEM127, TMEM128, TMEM140, TMEM141, TMEM14B, TMEM14C, TMEM160, TMEM178A, TMEM185B, TMEM248, TMEM256, TMEM258, TMEM259, TMEM43, TMEM63A, TMEM87B, TMEM88, TMEM98, TMEM9B, TMPO, TMPRSS3, TMSB10, TMSB15A, TMSB4X, TNFAIP2, TNFRSF14, TNFRSF1B, TNFRSF25, TNIP1, TNS1, TNS3, TOB2, TOMM22, TOP1MT, TOP2A, TPCN1, TPRG1L, TPRKB, TPX2, TRABD, TRADD, TRAP1, TRAPPC1, TREM2, TRIB1, TRIM14, TRIM26, TRIM29, TRIM4, TRIM56, TRIP6, TRMT112, TRO, TROAP, TRPM4, TRPS1, TSC22D4, TSPAN15, TSPAN6, TSPAN7, TSPO, TTC22, TTC7A, TTC9, TTLL12, TUBA1A, TUBA4A, TUBB, TUBB2B, TUBB4A, TUBG1, TUSC2, TWIST1, TXN2, TXNDC17, TXNIP, TYMP, UBA7, UBC, UBE2A, UBE2C, UBE2N, UBE2S, UBE2T, UBE3C, UBL3, UBL5, UCHL1, UHMK1, ULK3, UNC5A, UNC5B, UNC93B1, UPF1, UQCC2, UQCC4, UQCR10, UQCR11, UQCRQ, USP39, UXT, VCF2, VDAC2, VDAC3, VIM, VKORC1, VPS4B, VPS51, VPS72, VRK1, VSIR, VWA1, VWCE, WASF1, WDR18, WNK1, WWC1, XTBD1, XXYLT1, YEATS4, YWHAE, YY1AP1, ZBTB4, ZBTB7A, ZBTB7B, ZBTB7C, ZC3H12A, ZDHHC5, ZDHHC7, ZDHHC8, ZDHHC9, ZFP36L1, ZFP36L2, ZHX2, ZMIZ2, ZNF185, ZNF217, ZNF22, ZNF428, ZNF580, ZNF672, ZNF738, ZNFX1, ZNRD2, ZWINT

Column: 13048_2023_1218_MOESM3_ESM.xls-Table_S3-Table_S3_Univariate_cox_regression_analysis_of_SRGs
Caption: prognostic factors influencing the outcomes of patients with OC from the TCGA database (Table **S3**)  Supplementary Material 3: Table S3 Univariate cox regression analysis of SRGs
Genes (222): ADI1, AFDN, AHNAK2, AKAP19, ALOX5AP, ALYREF, ANAPC11, ANAPC13, ARRDC2, ASAP3, ATP5MJ, ATP5PD, ATRAID, B4GALT5, BCAS2, BEX3, BIRC5, BLOC1S1, BLTP2, C1QL4, C20orf204, CBX3, CCDC167, CENPH, CENPX, CHCHD2, CLDN4, CNNM4, COA3, COX7A2, CWC15, CX3CR1, CYBRD1, DCTN3, DCTN6, DDIT4, DMAC1, DNAJC19, DPM3, DPY30, ECE1, EEF1E1, EEIG1, EIF1B, ELP5, EMC9, EPB41L2, ERH, FAM20C, FBXO6, FCGBP, FLNB, FRG1, FUNDC1, FZD3, GAL3ST2, GAS1, GGT7, GLRX5, GMNN, GNAS, GNG5, GPS1, H6PD, HAUS1, HAX1, HIKESHI, HMGB3, HMGN2, HMGN3, HNRNPC, HPF1, HPS1, HSBP1, HSPE1, INTS1, ITGB8, KAZN, KLF13, KLHDC3, KRT4, LAMTOR5, LOXL4, LSM2, LSM4, LSM5, LTBP3, MAGED2, MAGEF1, MAGEH1, MAGOH, MAGOHB, MEA1, MED20, MGAT5, MGST2, MLLT6, MORF4L2, MRPL14, MRPL17, MRPL2, MRPL3, MRPL55, MRPS6, NAA38, NCOR2, NDUFAF4, NDUFB1, NDUFB4, NDUFB6, NDUFC2, NDUFS5, NIBAN2, NME1, NOL7, NR1D1, NTN1, OCIAD1, OCIAD2, OST4, PADI2, PBK, PCBP2, PEX19, PEX39, PFDN6, PFN1, PGP, PIEZO1, PIM3, PLA2G12A, PLEKHF1, PLEKHO2, PLXNA1, PLXNB2, POLR2G, POLR2H, PPL, PPP1R13L, PRCC, PRDX6, PRR12, PRSS1, PRSS2, PTDSS1, PTGER2, PTPRU, PYGB, RAB35, RANBP1, RASAL1, RB1, RCN2, RFC4, RIN2, RIPK4, RNF5, RNPEPL1, RPL26L1, RPL39L, RRP36, RTL8A, RTL8C, RUNX1, SCNM1, SH3KBP1, SIRPA, SLC12A9, SLC4A11, SLC7A1, SLCO2B1, SLIRP, SMIM30, SNRPC, SNRPD1, SPC24, SPEN, SRSF2, SSBP1, STAB1, STAC2, STEAP3, STMP1, SUB1, SUMO2, TAF11, TAF13, TAP1, TCEAL8, TCEAL9, TFCP2L1, TGFBR2, TIMM10, TIMM23, TIMM8B, TMA7, TMEM106C, TMEM127, TMEM14B, TMEM14C, TMEM258, TMSB10, TMSB4X, TNS1, TPCN1, TPRKB, TRMT112, TSPAN6, TSPAN7, TTC7A, TUSC2, TXNDC17, UBE2T, UBL5, UNC5B, UQCC2, VCF2, VRK1, ZFP36L1, ZNF22, ZNF738, ZWINT
